Paper: PMC11267500
Gene lists read by software from the paper's tables and supplementary files (Rummagene). Names were converted to human gene symbols, whatever the organism studied; row order is not kept.

Column: or-52-03-08776.nxml-Table_I-Protein
Genes (18): AFDN, ACTN4, SKP1, COMMD6, RBX1, EMD, UCHL3, FBXW11, FBXL15, COMMD9, SKP2, FBXO4, UCHL1, VCL, CDK2, EDNRB, ACTN1, NFKBIA
